Paper: PMC3248099
Source: Rummagene, which extracts columns of genes from supplementary tables. Genes are given as human symbols even where the study used another organism, and not in the table's order.

Column: 1471-2164-12-557-S6.XLS-codingIndels_withOMIM-Human_Ensembl_Gene_ID
Caption: multiples of 3 n, which would induce frame shifts in these genes (Additional file **6**)  Additional file 6Disease gene list. The genes affected by coding indels that are known to be involved in disease (OMIM database)  Click here for file
Genes (20): AASS CLDN1 ELN HR HSPA5 INVS KLF1 MBNL1 MBTPS2 MET PDE6B PLAT POLH SCN5A SLC2A4 SLC6A4 SMARCA4 SMC1A TSEN2 UCP3
